Paper: PMC4647461
Source: Rummagene, which extracts columns of genes from supplementary tables. Genes are given as human symbols even where the study used another organism, and not in the table's order.

Column: supp_054221.115_SuppFiles.docx-1-Gene_Name
Caption: Supplemental Material
Genes (70): RPL13 H2BC3 TPT1 RPLP1 RPL32 RPL22 PABPC1 H1-3 KPNA2 EEF1G RPL37 EIF1 RPL23A RPL36A RPL26 ACTB RPL28 PSMA5 RPS20 SLC25A3 UCHL1 RPS4X KRT8 RPS12 RPL9 EEF2 RPS11 RPL19 TMSB10 MYL12B RPS24 RPL12 CAV1 PTCH2 MELK PCNA NPM1 RPS29 RPL38 H2BC15 RPS9 TUBA1B RPS19 RPL29 RPL27A EIF4G2 RPL10 PDIA6 LDHA RPL11 RPS3A H1-2 PTGS2 RTN3 ATF5 DDX39B FTH1 PKM EEF1A1 TPM2 ANXA1 SLC25A6 RPL41 FTL RPS27A RPL18A RBMX PRDX1 HSBP1 DDX17
